Source: Rummagene, which extracts columns of genes from supplementary tables. Genes are given as human symbols even where the study used another organism, and not in the table's order.

Genes (652): PPM1K, HSPD1, SUPT20H, RILPL2, GBP4, RLF, MCFD2, MKLN1, SP110, FN3KRP, ABI3, CYBA, NUP85, DRAP1, TRANK1, DDX10, NPC2, LRIF1, PLIN2, TP53RK, BLOC1S1, CEBPZOS, UBE2D2, ANKRD10, JAML, MYC, TIGIT, GZMK, HNRNPLL, PLSCR1, ZUP1, OAS2, ITGB1, YBX1, LAT2, RBBP5, DYM, NT5C3A, CX3CR1, AGTRAP, DCTN1, PHF11, CD300A, ABHD17A, CDIP1, XCL1, TMEM161B, ADD1, SAR1A, SH2D2A, GALE, RNF213, GBP2, KIR3DL2, TBL1XR1, CMTM3, CD160, SESN1, ZNF611, RBCK1, SPAG9, EPSTI1, GNG7, SYK, CRIPT, JAK1, NDUFAF5, MBOAT7, HDAC6, FGR, IFT88, ACACA, PMPCA, MX2, AREG, COL6A2, CDIN1, ZBTB10, ZNF263, IFI16, RPS6KA1, GATAD2A, TBC1D9B, FGFBP2, LIMK1, MARK3, ABHD3, COMMD1, DZIP3, RASSF7, TRAP1, BST2, RBM38, HMGN3, PPP1CB, ALOX5AP, SERPINA1, USP18, TMPO, AOAH, DCAF4, UTP4, KIR3DL1, IFIT3, SLIRP, CTSD, TCF7, PGGHG, FCRL6, HLA-DQA1, DOP1A, ZNFX1, CMTR2, IL7R, RCL1, COTL1, NCSTN, ZBP1, PABPC1, TMEM165, GRK6, HM13, IFI35, PECAM1, CLTB, PRR5, HEBP2, HEBP1, SPOP, SAMD9, ISG15, PARVB, MVD, YIPF4, SH2D1B, CASP8AP2, LSM14A, TIPE2, TBCD, HIPK3, BEX4, CLIC3, DNMT1, NAE1, SCAMP1, CYTL1, DDX60, LGALS3, AGK, ZNF83, TFRC, WDR89, HIPK2, U2AF1L4, LMBR1L, ZNF91, TRDMT1, TTC39C, PRKAR1A, BLMH, PIGG, TBC1D19, RHOH, TRABD, EIF3G, PRF1, NCR1, S1PR5, MAPK13, PJA2, GZMB, STAT2, CAPNS1, FAN1, EEFSEC, CISD3, TMX4, AKAP7, FHL3, LTA4H, ABCF1, SEC14L1, RCSD1, IFITM3, MAPRE2, KDM2B, SHISA5, ADI1, ANKFY1, TMC8, PDPR, TAP1, PRKAG2, CDC23, PSME2, FBXL4, SMARCA2, CRKL, NUTF2, XAF1, BANP, MTCH1, H2AC17, ARHGAP30, H2AZ1, SLA, STAM, MX1, TXK, TIMM17A, C6orf47, IQGAP1, CAPN2, OTULINL, NOC3L, POT1, FCMR, MGRN1, BAG1, HMGB2, MKI67, SSH2, CTSF, MRPL55, AUP1, RSAD2, C11orf98, RBM39, ZNF480, MRPL41, IFIT2, CCNT1, SLC39A14, PHLDB2, TMEM14C, ARFIP1, ST7L, UBE2B, FCER1G, LARS1, MACROH2A1, KIF3A, SLC16A7, TIA1, PLEKHA1, GNG2, KIAA0586, PLBD1, TPRG1, CCNL1, ACOT2, SHFL, DDX60L, PRKACB, GCN1, UBXN8, NFYA, INTS15, TNFSF10, SARAF, EIF2AK2, NDUFB2, TATDN3, PCBP2, PDIA6, SIRT7, CKLF, F2R, STMN1, SP100, EPN1, PRIM2, SMCHD1, RBSN, ZC3HC1, JCHAIN, SPMIP4, TMEM87B, TMEM177, PHB1, ASPSCR1, CD5, THEMIS, FBXO32, PTGER2, PAPOLA, ZMYM1, DDX55, PSPC1, CANX, ZNF428, CAPG, KLRC3, BORCS6, GTF3C1, PALM2AKAP2, LRRFIP2, MLEC, ASAH1, POLG, TYROBP, CD63, TMEM134, APOL6, TMEM39B, SPTSSB, MIF, JKAMP, BLTP1, TFAM, FNIP1, RP2, SAMD9L, TNF, FUS, SEPTIN11, TMIGD2, CD38, IRF7, CSK, PI4KA, SAT1, GNPTAB, PEX2, KLRC4, KIR2DL3, ANKRD44, IFIT1, CDK13, SLC29A3, WARS2, RBM17, STARD7, SUGP2, CRY2, DTX3L, CCDC97, RASSF1, DUSP5, ITGAX, LRCH3, PLAAT3, NSUN6, XRN1, NOSIP, STAT1, POLR3C, SUCO, CXXC5, ZNF606, DNASE2, NR3C1, CERT1, GPR174, CASD1, ARHGEF3, GMEB1, PLEKHO1, GATA3, CCR5, KLRF1, ALDH1B1, SET, FCGR3A, CEP97, HECA, CLEC11A, SLC9B2, LRRC59, SH2B1, CNIH4, ZMYND11, UPF3B, OXLD1, HLA-DQA2, NUB1, MAP3K4, SACS, TECR, TMEM154, USP38, ZNF581, RNASEL, ICAM2, STYXL1, DUT, BRAT1, FCRL3, HSH2D, BAG5, OSBPL8, MZB1, IL18RAP, PARP9, PMAIP1, SMC6, DHX16, PIK3R1, TRIM22, DENND2D, CEP89, NDUFA12, ACVR2A, LYZ, ZNF408, MAP3K2, PRKCH, PLAC8, ADAM8, CHORDC1, KRAS, DTNB, ACYP2, ANKRD11, SLC39A9, CYBB, RMP64, UBFD1, VCPIP1, H1-5, KLRC1, INPP5B, ARHGAP35, PIAS1, TOX, RNASEH2A, KPNA6, BTG1, BLTP3B, NT5C3B, SERPINB6, ZNF619, CD2AP, NDUFV1, HNRNPU, DTWD1, LST1, GET4, NCR3, CLTA, ATM, TERF2IP, C1orf162, BICRAL, ATE1, PTPRA, LY6E, SEC23A, CD14, SENP2, PAICS, IFI44, PRR12, ARPP19, CLCN6, VPS8, MARCHF6, PUS3, TTC38, ZNF683, DUSP1, CLEC16A, TYK2, SMIM8, S100A8, EPG5, PSEN2, ENO2, VCAN, SCAP, KLRB1, MNDA, TIMM21, PLCG1, NHERF1, ALDH9A1, MCL1, ARHGAP25, CYRIB, ATOX1, NUDCD2, VASP, WARS1, BEX2, LTA, MED25, FOSB, LSM2, ZC3H8, COG1, ERGIC1, NAALADL1, UBE2L6, UEVLD, STK38, CDC26, TRAFD1, MBP, ZBTB16, GATAD1, TRIM52, SHLD1, HNRNPUL2, XCL2, KMT2B, TRAPPC2B, PSMB5, RP9, TOR2A, SLC25A24, KPNA4, GNAS, MAN2C1, CCL3, RFC2, ARL14EP, ZBTB11, PEMT, CAPN7, GBP1, ZBTB2, NCF1, ACTN1, EFHC2, GSN, SMIM3, SMIM19, IL16, TALDO1, GUK1, TIGD6, FMO4, TSLIG3B, ISG20, SDCBP, PRR7, OAS3, TACC1, LRRC8D, MT2A, IFI44L, BTBD2, TMED9, ENTPD4, ADPRM, HTRA2, DAXX, PHF20L1, SQSTM1, OAS1, STAG2, C11orf21, SKAP2, AIF1, METTL3, CD7, SERPINB9, LYST, PLEKHF2, HERC5, H2AC8, KLRC2, APOM, TMCO6, PGM2, PISD, ATP10D, CYSLTR1, GUSB, NMI, S100A9, H2AC25, STARD3NL, FMC1, PIK3C2A, UFL1, NUDT15, DNAJC14, NAA40, ALKBH3, IP6K1, IRAK1, ATG4D, TLN1, RAPGEF6, MIGA1, HOPX, METTL2B, RSBN1L, TMEM259, ELK1, TCEAL8, SATB1, VPS4B, SELL, TSPYL2, CAPN12, CMC1, BZW2, USE1, LPP, SERINC3, OASL, ZNF426, CAMK4, DMAC2L, CDKN2AIP, SPECC1, RAB8B, PTRH2, TMCO4, LAP3, CHLSN, IFI6, EIF5A, PSMD11, TMEM123, FYN, DARS1, NUP205, CST3, CD164, ABCE1, FOS, UBE2W, CD247, DFFB, NME2, FCN1, SENP1, AGPAT4, MAPK1, RIGI, CXCR3, DIAPH2, EIF2B3, LSG1, TBC1D31, TFB1M, DOCK8, AP2A2, UBA2, SMAD2, PSEN1, PAM, SSU72, INTS14, S100A12, AKTIP, SLFN5, FAM111A, ANP32A
Column: 41467_2023_42455_MOESM5_ESM.csv--gene
Caption: of the COMBAT dataset, a blood atlas delineating innate and adaptive immune dysregulation in COVID-**1**  Supplementary Data 1

Genes (655): LY6E, HLA-DQA1, PISD, STARD3NL, RPS6KA1, FCGR3A, MBOAT7, FAN1, CDKN2AIP, ATOX1, CD160, DUT, RLF, PI4KA, IFI6, CLTB, SCAMP1, CASP8AP2, BORCS6, MAPK13, NHERF1, NUP205, TFB1M, COL6A2, HMGN3, ABHD17A, GNG2, BEX2, BRAT1, STAM, LRRFIP2, NPC2, GSN, SLC39A14, VPS4B, ADI1, PRKCH, RBCK1, MT-ND3, LSM2, ACVR2A, AKTIP, DOP1A, SAMD9, NME2, S100A8, ZBTB10, IFIT2, ZNF408, CHORDC1, ACYP2, NAA40, LYST, PHF20L1, FGR, TXK, UBE2W, CD63, CRIPT, SUCO, HIPK2, CCNT1, PRF1, CYSLTR1, ZBP1, PLAAT3, MARCHF6, DENND2D, KRAS, ARL14EP, DNAJC14, ASPSCR1, MT-ND2, FCRL3, MAN2C1, LRRC8D, PSEN1, FMC1, CDC26, TIMM17A, SUPT20H, KPNA4, ZNF83, CAPN7, MBP, JAML, S100A9, HNRNPU, RBM17, KIF3A, GUK1, TIGIT, MARK3, ANKRD44, ITGAX, MTCH1, SMCHD1, PLEKHA1, METTL3, OAS2, FCMR, VPS8, ZNF428, YBX1, NAALADL1, HOPX, GET4, TP53RK, FBXL4, NOSIP, OAS1, SEC23A, SPOP, BEX4, IFITM3, TIA1, RBM38, PRKAR1A, PAPOLA, CCDC97, NUDT15, GCN1, FUS, MCL1, WDR89, PAICS, INTS14, ARPP19, CD300A, MRPL55, LSG1, H2AZ1, ZBTB2, SEPTIN11, RSBN1L, CEP89, TERF2IP, CCL3, TTC38, TNFSF10, IFIT3, GPR174, ADPRM, LMBR1L, SLA, RBSN, TRAFD1, TALDO1, CLIC3, SLC39A9, PDIA6, H2AC17, MAPRE2, AUP1, IQGAP1, SELL, CYBB, RCL1, HDAC6, LAT2, ATE1, DHX16, RP9, ZC3H8, IL18RAP, BZW2, TIPE2, UPF3B, CKLF, ICAM2, ARHGEF3, SKAP2, TRABD, GTF3C1, ABHD3, C1orf162, PEMT, TIGD6, NSUN6, TACC1, SLFN5, ELK1, CD164, RHOH, VCPIP1, OAS3, UBE2D2, F2R, SMC6, CASD1, KMT2B, DAXX, IRF7, ARHGAP35, SERPINA1, KIR3DL1, COG1, DFFB, IL16, DIAPH2, PRR5, NDUFB2, PHF11, UBFD1, BAG5, CMTR2, KIR3DL2, HNRNPLL, NR3C1, UTP4, FN3KRP, ABI3, UEVLD, FOSB, STAT2, JCHAIN, ALKBH3, KLRF1, LRIF1, USE1, BTG1, CMC1, HERC5, TMEM123, PJA2, PLIN2, KLRC2, AGPAT4, SMIM19, TRIM22, SARAF, CCR5, GRK6, CLEC11A, OTULINL, LSM14A, PTGER2, LTA4H, DNMT1, CDIP1, USP18, ZMYM1, FHL3, PTPRA, ZNF683, TBL1XR1, MVD, MT-ND1, SAMD9L, EEFSEC, SHLD1, IL7R, RNASEL, CLTA, RFC2, CEBPZOS, NUB1, NAE1, DYM, MT-ND4, MX2, GNAS, ABCF1, ALDH9A1, CD5, IFT88, RSAD2, BAG1, RCSD1, DTX3L, IFI16, ARFIP1, EPSTI1, APOL6, PIGG, ARHGAP25, BLTP1, CANX, BICRAL, PLAC8, CD247, ASAH1, PHB1, KLRC1, OSBPL8, FYN, UBE2L6, BLTP3B, ZNF426, SMAD2, SPAG9, RP2, JKAMP, RIGI, DOCK8, USP38, SMIM8, PARVB, SPTSSB, PIK3C2A, MED25, COTL1, ATM, BLMH, PSMD11, TFRC, TYROBP, CYRIB, PTRH2, C11orf21, TMPO, SYK, TNF, ZC3HC1, MT2A, PRKACB, WARS1, PDPR, DUSP5, KIR2DL3, C6orf47, TMX4, FOS, TMEM154, TMIGD2, MCFD2, SENP2, ATG4D, MAPK1, SPECC1, CERT1, TMCO4, SH2D2A, TATDN3, THEMIS, ARHGAP30, KLRC3, NUDCD2, EPG5, XAF1, FNIP1, RBBP5, GNPTAB, SLC29A3, GZMB, NDUFV1, MIGA1, UBE2B, NUTF2, SERPINB6, TRAP1, ISG20, TPRG1, LAP3, SLC25A24, ENO2, LRRC59, TBC1D19, LGALS3, DRAP1, PUS3, TTC39C, XCL2, RASSF7, DDX55, GZMK, LPP, NCSTN, INPP5B, MAP3K2, FAM111A, OXLD1, TMEM165, KLRB1, MRPL41, CAMK4, IFI44L, PIAS1, SET, CISD3, EPN1, CAPN2, TRDMT1, ZNF611, GATAD1, MAP3K4, NT5C3A, DZIP3, SSH2, SAR1A, SDCBP, EIF2AK2, SERINC3, TBCD, PHLDB2, TMEM259, RAB8B, COMMD1, PARP9, TMEM134, MLEC, PALM2AKAP2, AP2A2, PECAM1, PMAIP1, PIK3R1, CHLSN, ALOX5AP, RASSF1, ADD1, TSPYL2, H1-5, MKLN1, TYK2, ZBTB11, GUSB, LIMK1, STMN1, PRKAG2, C11orf98, H2AC25, CLEC16A, AOAH, STYXL1, HMGB2, AGTRAP, PSEN2, CEP97, STAG2, SERPINB9, VASP, PPM1K, HSPD1, TLN1, GATA3, IFI35, SMIM3, ITGB1, BANP, LARS1, TCF7, SUGP2, ZNF91, CTSF, TFAM, SACS, ERGIC1, SLIRP, SHFL, EIF5A, PRR12, WARS2, HSH2D, SCAP, CXCR3, EFHC2, CDIN1, U2AF1L4, DDX60L, ABCE1, NFYA, CYBA, CST3, LTA, FBXO32, CD7, EIF2B3, SATB1, PLSCR1, NMI, ATP10D, PGM2, TBC1D9B, SLC9B2, CTSD, ZNFX1, H2AC8, TOX, SSU72, SLC16A7, BST2, MX1, STK38, CX3CR1, ACOT2, ENTPD4, ZNF263, NDUFA12, VCAN, TRIM52, MACROH2A1, HNRNPUL2, HTRA2, NCR1, GBP4, SENP1, LYZ, DUSP1, CAPN12, SMARCA2, PCBP2, KDM2B, DDX60, ACACA, RNF213, S1PR5, SPMIP4, FCN1, IFIT1, MZB1, PSME2, TMEM87B, TIMM21, UBA2, ISG15, CMTM3, MKI67, STAT1, CRY2, GBP2, TRAPPC2B, LST1, KPNA6, PAM, ZNF606, ANP32A, BLOC1S1, TRANK1, PPP1CB, XRN1, JAK1, PLEKHF2, ADAM8, ANKRD11, METTL2B, ZNF480, CXXC5, PRR7, DNASE2, DMAC2L, CCNL1, INTS15, XCL1, CRKL, HM13, TCEAL8, ZNF581, CAPG, DDX10, TMEM177, NT5C3B, TMEM14C, TSLIG3B, PSPC1, CSK, SQSTM1, SEC14L1, TAP1, ANKFY1, APOM, AIF1, GALE, MIF, TMC8, YIPF4, TMEM39B, DARS1, PSMB5, S100A12, PABPC1, RAPGEF6, PLCG1, PMPCA, OASL, NCR3, UFL1, AKAP7, TMED9, KLRC4, CLCN6, AREG, TECR, PRIM2, TMEM161B, SP100, FGFBP2, FCER1G, HECA, CDC23, DTWD1, CNIH4, RBM39, HEBP1, EIF3G, STARD7, LRCH3, DTNB, TBC1D31, CDK13, GNG7, POLG, ZUP1, NDUFAF5, ZBTB16, TMCO6, UBXN8, POT1, GATAD2A, AGK, ZMYND11, DCAF4, ACTN1, SP110, NCF1, BTBD2, CD2AP, MGRN1, SIRT7, IP6K1, CD14, CD38, SAT1, MNDA, RMP64, CYTL1, POLR3C, IRAK1, SHISA5, IFI44, NUP85, RILPL2, PEX2, DCTN1, ST7L, RNASEH2A, ANKRD10, TOR2A, FCRL6, CAPNS1, PGGHG, SESN1, KIAA0586, FMO4, ZNF619, GMEB1, SH2B1, HEBP2, HIPK3, SH2D1B, MYC, ALDH1B1, GBP1, NOC3L, PLBD1, PLEKHO1
Column: 41467_2023_42455_MOESM5_ESM.csv--gene_ID
Caption: of the COMBAT dataset, a blood atlas delineating innate and adaptive immune dysregulation in COVID-**1**  Supplementary Data 1

Paper: PMC10593754
